Paper: PMC3711608
Source: Rummagene, which extracts columns of genes from supplementary tables. Genes are given as human symbols even where the study used another organism, and not in the table's order.

Column: v1.xml-Table_1-Gene
Genes (28): RFX3, H4C2, TIMM21, TTLL3, ACVR1B, PSME2, MDH1B, OR6Y1, MBNL1, FAM9C, OTX1, SPP1, PACC1, PKLR, ATP6V1E2, NAGLU, HBG2, FXYD6, IFI27L1, OR10X1, EPAS1, FDCSP, HBB, FANCA, H3C3, DISC1, SPRTN, LRRC3B

Column: v1.xml-Table_1-Nearby_candidate
Genes (6): ACVRL1, SPTA1, TMSB4X, EPAS1, EGLN1, HFE
